Gene lists read by software from the paper's tables and supplementary files (Rummagene). Names were converted to human gene symbols, whatever the organism studied; row order is not kept.

Genes (1212): ABAT ABCA1 ABCA3 ABCB1 ABHD12 ABHD5 ACACA ACAD9 ACOX1 ACSL5 ACTL6B ACTN2 ADA2 ADAM22 ADAMTS13 ADAMTS18 ADAMTS19 ADAMTS2 ADAMTS3 ADCY1 ADCY3 ADCY5 ADGRG1 ADGRG2 ADGRG6 ADGRL1 ADK AFF2 AFF3 AFG2A AGBL1 AGK AGRN AHR AIMP1 AK2 AKR1D1 ALAS2 ALDH18A1 ALDH1A2 ALDH1A3 ALDH3A2 ALG11 ALG14 ALK ALS2 AMFR ANK1 ANK2 ANK3 ANKH ANKRD11 ANKRD17 ANKS6 ANLN ANO1 ANO10 ANO3 ANO5 ANO6 ANTXR2 ANXA11 AOPEP AP1S3 AP3B1 AP3B2 AP3D1 AP4E1 APC APP ARHGAP26 ARHGAP31 ARHGAP9 ARHGDIA ARHGEF18 ARID1B ARID2 ARL3 ARMC2 ARMC9 ARNT2 ARSB ARSL ASPH ASPM ASPRV1 ASS1 ASXL2 ATCAY ATG5 ATM ATP11A ATP13A3 ATP2B2 ATP2B3 ATP6V0A4 ATP6V1A ATP7A ATP9A ATRX ATXN1 ATXN2 AUTS2 AXIN2 BBOF1 BBS2 BBS4 BBS9 BCAM BCAS3 BCHE BCKDHA BCKDHB BCL2 BCOR BCORL1 BFSP1 BICC1 BLNK BMP1 BMPR1A BMPR1B BNC2 BRCA1 BRF1 BRIP1 BRPF1 BRWD1 BSG BTD C11orf65 C2CD3 C8A CACNA1A CACNA1D CACNA1E CACNA1F CACNA1I CACNA1S CACNA2D1 CACNA2D2 CACNA2D4 CACNB2 CACNB4 CAMTA1 CAPN1 CAPN3 CARD11 CASD1 CASK CASQ2 CAST CATSPERT CBFB CCBE1 CCDC141 CCDC174 CCDC32 CCDC39 CCDC88C CD247 CD36 CD79A CD96 CDC14A CDC40 CDC42BPB CDH1 CDH11 CDH23 CDH3 CDIN1 CDK5RAP2 CDON CDT1 CENPV CEP112 CEP250 CEP57 CEP63 CEP83 CEP85L CERKL CERS3 CERT1 CFAP410 CFAP43 CFAP44 CFAP47 CFAP58 CFAP61 CFAP74 CFAP91 CHCHD2 CHD1 CHEK1 CHIC2 CHN1 CHRM3 CHRNB1 CHST11 CHST8 CHUK CIB2 CIBAR1 CIDEC CIT CLCC1 CLCN3 CLCN5 CLDN10 CLDN14 CLDN16 CLMP CLTC CNGB3 CNKSR2 CNNM2 CNNM4 CNOT1 CNTNAP2 COG1 COG5 COG6 COL11A1 COL17A1 COL25A1 COL4A3 COL4A6 COL5A1 COL6A2 COL6A3 COL9A1 COLEC10 COPB1 COQ6 COX16 COX5A COXFA4 CPA6 CPE CPLANE1 CPOX CPS1 CPT1A CRADD CRB1 CRB2 CREB1 CSGALNACT1 CTNNA2 CTNNA3 CTNNBL1 CTNND2 CTSB CTSK CUBN CUL4B CUX1 CWC27 CWF19L1 CYP7B1 DAAM2 DAG1 DAGLB DAOA DARS1 DBH DCAF17 DCC DCDC2 DCHS1 DCLRE1C DCPS DCT DDB1 DDHD1 DDR2 DDX3X DEPDC5 DES DGAT1 DGCR2 DHCR24 DHDDS DHFR DIAPH1 DIAPH2 DIP2B DIS3L2 DISC1 DLC1 DMD DMGDH DNA2 DNAAF1 DNAAF4 DNAAF5 DNAH10 DNAH11 DNAH17 DNAH8 DNAH9 DNAJC3 DNAL1 DNASE1 DNASE1L1 DNMT3B DOCK1 DOCK11 DOCK2 DOCK6 DOCK7 DOCK8 DPH5 DPP6 DPYD DRAM2 DRC5 DSCAM DSE DSG1 DSG3 DSP DST DSTYK DTNBP1 DYM DYNC2I1 DYRK1A DYSF EARS2 EDA EDAR EDARADD EDC3 EDNRA EFL1 EGR2 EIF2AK2 EIF2AK3 EIF2B3 ELF4 ELP4 EMC1 ENTPD1 EPB41 EPG5 EPHA2 EPHB2 EPM2A EPRS1 EPS8 ERCC1 ERCC3 ERCC4 ERCC6 ERCC8 ERGIC1 ESR1 ESS2 ETHE1 EVC EXOSC7 EXT1 EXTL3 EYA1 EYA4 EYS F2 FAAH FAM149B1 FAM20A FAM20C FAN1 FANCC FAR1 FARS2 FARSB FAT4 FBN1 FBN2 FBXL4 FBXO11 FBXO28 FCHO1 FCN3 FGD1 FGD4 FGF12 FGF13 FGF14 FHOD3 FLI1 FLNA FLNB FMN2 FMR1 FN1 FNIP1 FOCAD FOXN1 FOXO1 FOXP2 FRA10AC1 FREM1 FREM2 FRMD4A FRMD5 FRMPD4 FSHR FSIP2 FTO FUT8 FZD6 GAB1 GABBR2 GABRA3 GABRB1 GALNT2 GAN GATB GBE1 GCH1 GCLC GCNT2 GDAP1 GDAP2 GDF1 GFER GFI1B GFRA1 GJB3 GJB6 GLB1 GLDN GLI2 GLI3 GLIS3 GLS GNAI3 GNAQ GNB5 GOLGA2 GOT2 GPC4 GPC6 GPHN GPI GPR143 GPR161 GPT2 GREB1L GRIA1 GRIA2 GRIA3 GRIA4 GRID2 GRIK2 GRIN1 GRIN2A GRIN2B GRIN2D GRIP1 GRM1 GRM7 GSN GSR GSS GUCY2C GUSB GYS2 H6PD HAT1 HBE1 HBG2 HCN1 HCN2 HDAC9 HECTD4 HECW2 HERC1 HFE HFM1 HHAT HIBCH HIF1A HJV HLA-DQA1 HLCS HMGCL HOXA11 HOXD10 HPD HPRT1 HPS5 HPSE2 HS2ST1 HS6ST2 HSD17B3 HSD17B4 HSF2BP HSPE1-MOB4 HTR2A HTT HYCC1 HYDIN IARS1 IDH3A IFIH1 IFIT1 IFIT3 IFT43 IFT74 IFT80 IFT81 IGF1R IGFBP7 IGLL1 IGSF1 IHH IL17RA IL17RD IL1RAPL1 IL2RA IL31RA IL4R IL6R IMPDH2 INPP5K INSR INVS IPO8 IQCN IQSEC1 IREB2 IRF2BPL IRS2 ITCH ITGA2B ITGB3 ITPKB ITPR2 ITPR3 IVD JAM2 JPH3 JUP KANK2 KATNIP KCNA2 KCNH1 KCNH5 KCNJ1 KCNJ18 KCNMA1 KCNN2 KCNQ3 KCNQ5 KCNT2 KCNU1 KCTD7 KDM4B KDM5B KDM5C KDM6B KDR KIAA0825 KIAA1549 KIDINS220 KIF15 KIF1C KIF26A KIF4A KIFBP KIRREL2 KIT KLHL3 KLHL7 KPNA7 KRT74 LAMA1 LAMA2 LAMB1 LAMB3 LAMC3 LARGE1 LARS1 LARS2 LCP2 LCT LDB3 LDLR LGI4 LIFR LIG1 LIG4 LIMS2 LINS1 LIPC LMBR1 LMBRD1 LMF1 LNPK LONP1 LPCAT3 LPIN1 LPP LRBA LRMDA LRP1 LRP2 LRP5 LRP6 LRPAP1 LRRC51 LRRK1 LTBP1 LTBP2 LTBP4 LYRM4 MACF1 MAD1L1 MAGI2 MAK MAMLD1 MAOA MAP3K20 MAPKAPK5 MAPRE2 MARCHF6 MARK3 MAST3 MATR3 MBD5 MBTPS1 MCC MCCC1 MCFD2 MCPH1 MDH2 MECOM MECP2 MED27 MEF2A MEF2C MEGF8 MEI1 MEIOB MEIS2 MERTK MESP2 METTL23 METTL24 MFN2 MFRP MIA3 MIB1 MICU1 MID1 MID2 MINPP1 MIPEP MITF MLIP MLLT10 MLPH MMP9 MPDU1 MPDZ MPI MRAP2 MRPS22 MRTFA MSH2 MSH3 MSH6 MSRB3 MTFMT MTHFD1 MTM1 MTPAP MUSK MXI1 MYADML2 MYL11 MYLK MYO15A MYO18B MYO1E MYO5A MYO5B MYO6 MYO9A MYOF NAF1 NALCN NANS NBAS NBEA NCAPD3 NCOR1 NDUFA10 NDUFAF2 NDUFC2 NDUFS4 NEB NECTIN1 NECTIN4 NEDD4L NEK1 NEK10 NEMF NEXMIF NF1 NFASC NFATC2 NFIA NFIB NFIX NFU1 NGF NGLY1 NIN NKAP NLGN1 NLRP1 NMNAT2 NOS1AP NOTCH3 NPHP1 NPHP4 NPHS2 NR2E3 NRXN1 NSDHL NSMCE2 NSRP1 NSUN3 NT5E NTN1 NTNG2 NUP160 NUP188 NUP214 NXN OBSCN OCA2 OCRL ODAD1 OGT OPCML OPHN1 OPLAH ORC4 OSTM1 OTC OTOA OTOF OTOG OTUD5 OXCT1 OXR1 P3H1 P3H2 PACS1 PAH PAICS PALLD PAPPA2 PAPSS2 PARK7 PAX2 PBX1 PC PCCA PCCB PCDH15 PCDH19 PCDHGC5 PCLO PCNT PDCD6IP PDE10A PDE11A PDE2A PDE3A PDE4D PDE6B PDE6D PDSS2 PDZD8 PERP PEX14 PGAP1 PGK1 PHF21A PHKA1 PHKA2 PHKB PIDD1 PIGK PIGN PIK3C2A PIK3R2 PIK3R5 PKD1L1 PKHD1 PLA2G4A PLA2G6 PLAG1 PLCB1 PLCB3 PLCE1 PLCH1 PLD1 PLD3 PLEC PLEKHG5 PLS3 PMFBP1 PMP22 PMS1 PNPT1 POC1A POF1B POFUT1 POLA1 POLK POLR1C POLR2A POLR3B POMK PPA2 PPARG PPAT PPFIA3 PPIP5K2 PPP1R21 PPP2R2B PPP3CA PRDM16 PRDM5 PRDM6 PRICKLE1 PRKACA PRKD1 PRKG1 PRKN PRLR PROM1 PRORP PROS1 PROZ PRPF6 PRUNE1 PSEN1 PSMA6 PSMB1 PSMC2 PSMG2 PTCD3 PTCH1 PTGER2 PTPN14 PTPN4 PTPRF PTPRJ PTPRO PTPRQ PTPRT PUM1 PYGL RAB27A RAB28 RAB3GAP1 RAB9B RAC2 RAD51B RALGAPB RARB RASA1 RASGRP1 RBL2 RBM10 RBM8A RBMX RBP3 RBPJ REEP1 RELN REPS1 RERE RGS5 RHCE RHOA RIC1 RIMS2 RIN2 RINT1 RIPK1 RIPOR2 RLBP1 RNASEH2B RNF168 RNF212 RNF213 RNF216 RNF220 RNPC3 ROBO1 ROBO2 ROR1 ROR2 RORA RP1 RPS23 RSPH3 RSPO2 RTN4IP1 RTTN RUNX1 RYR1 RYR3 SACS SASH1 SATB1 SBF1 SBF2 SCAPER SCN2A SCN3B SCN4A SCN5A SCN8A SCNN1B SCUBE3 SCYL2 SDHD SEC31A SEMA3A SEMA3E SEMA4A SEMA7A SEPSECS SEPTIN9 SERAC1 SERPINI1 SETBP1 SETD2 SETX SFTPC SGCA SGCD SGPL1 SGSM3 SH3KBP1 SH3TC2 SHANK2 SHQ1 SI SIK3 SIL1 SIN3A SIPA1L3 SKIC3 SLC10A1 SLC10A7 SLC12A1 SLC12A3 SLC12A6 SLC13A3 SLC1A1 SLC24A4 SLC25A13 SLC25A21 SLC25A26 SLC25A3 SLC26A2 SLC28A1 SLC29A1 SLC29A3 SLC2A9 SLC30A10 SLC30A9 SLC34A1 SLC35A1 SLC35A3 SLC38A8 SLC39A14 SLC44A1 SLC4A1 SLC4A4 SLC67A1 SLC6A4 SLC6A6 SLC7A9 SLC9A1 SLC9A3 SLC9A7 SLC9A9 SLCO1B1 SLX4 SMAD3 SMARCC1 SMARCE1 SMOC2 SMPX SNAPC4 SNCA SNRK SNW1 SOBP SOD2 SOHLH1 SOX5 SOX6 SPAG17 SPATA7 SPECC1L SPEF2 SPG11 SPG7 SPI1 SPIDR SPINT2 SPRED2 SPRY3 SPTA1 SPTB SPTBN2 SPTBN4 SPTLC2 SQSTM1 SRGAP1 SRP68 STAG1 STAG2 STAT4 STIL STIM1 STRA6 STS STX3 STX5 SUCLA2 SUGCT SULT2B1 SUMF1 SVIL SYK SYNE1 SYNE2 SYNJ1 SYNJ2BP SYNJ2BP-COX16 SYT1 TAB2 TAF13 TAF4 TAF4B TALDO1 TANC2 TANGO2 TASP1 TBC1D20 TBC1D2B TBCE TBCK TBL1XR1 TBX18 TBX5 TCF12 TCF20 TCF3 TCTN1 TDRD7 TEAD1 TECPR2 TECRL TEK TENM3 TENM4 TENT5A TERB2 TET2 TEX14 TEX9 TFG TFRC THBS2 THOC2 THRB THSD4 TIAM1 TIMMDC1 TIMP1 TLCD1 TLL1 TMC6 TMCO1 TMEM132E TMEM163 TMEM260 TMEM38B TMEM53 TMLHE TMPRSS15 TMX2 TNFRSF11B TNIK TNNI3K TNPO3 TNR TNRC6B TOGARAM1 TOP1 TOP2B TOP3A TOP6BL TOR1AIP1 TP63 TPH2 TPM3 TPP2 TPR TRAF3 TRAK1 TRAPPC9 TRIM2 TRIM37 TRIP13 TRIP4 TRPM6 TRPM7 TRPS1 TSPAN7 TSPEAR TTBK2 TTC12 TTC21B TTC29 TTC7A TTLL5 TTN TUBGCP2 TUBGCP4 TUSC3 TWIST2 TYK2 UBA2 UBAP1 UBE3B UBR1 UGDH UNC80 UPF3B UQCRC2 USH2A USP18 USP26 USP48 USP9X VAMP2 VDR VLDLR VMA21 VPS13B VPS13D VPS16 VPS35L VPS41 VPS50 VPS53 VWA3B VWF WDPCP WDR11 WDR19 WDR35 WDR45B WDR62 WDR72 WLS WNT2B WRN WWC1 WWOX XDH XIAP XPC XPNPEP3 XRCC4 XYLT1 YME1L1 ZAP70 ZBTB20 ZBTB7A ZC4H2 ZFHX3 ZFPM2 ZMIZ1 ZMPSTE24 ZMYM2 ZMYND11 ZNF148 ZNF341 ZNF365 ZNF407 ZNF423 ZPBP ZSWIM7
Column: JCMM-30-e71338-s001.xlsx-Supplementary_Table_1-Supplementary_Table_1_VarSome_assigned_pathogenicity_classification_and_variant_annotations

Paper: PMC13564245
